Paper: PMC9298548
Gene lists read by software from the paper's tables and supplementary files (Rummagene). Names were converted to human gene symbols, whatever the organism studied; row order is not kept.

Column: Data_Sheet_1.docx-0-Gene
Caption: The KEGG enrichment results were shown in **Supplementary Table 5**  The results of KEGG signaling pathway in the contiguous period transcriptome comparative groups  Click here for additional data file
Genes (17): ANKRD2, ASB2, CRYAB, CSRNP1, DCXR, EGR1, FBXO32, GAPDH, HSPA8, HYAL2, MYBPH, NMRK2, P4HA1, RPL10A, SESN1, TFRC, TXNIP

Column: Table_2.XLSX-4_m_vs_1_5_y-Unnamed_14
Caption: Total 16 libraries were constructed in this study. As shown in **Supplementary Table 2**  The summary of the RNA-seq data  Click here for additional data file
Genes (555): A2M, ABCA1, ABCC5, ABI3, ABTB2, ACACA, ACACB, ACAD11, ACOT2, ACOX2, ADA2, ADAMTS3, ADAMTS4, ADAMTS8, ADCY9, ADGRF1, ADK, AFMID, AGTRAP, AHSP, AK4, AKAP6, AKR1C3, ALDH3A1, ALPK2, AMDHD2, AMPD3, AMY2B, AMZ2, ANGPTL7, ANKRD10, ANKRD2, AP5Z1, APOA1, APOL3, APOLD1, ARHGAP23, ARHGEF37, ARID5B, ARL16, ARMC2, ARMCX6, ARNT2, ARRDC2, ARRDC3, ARSD, ARSL, ART1, ART5, AS3MT, ASB4, ASL, ASPHD2, ASS1, ATG13, ATG14, ATP6V0A4, ATP6V0E2, BBC3, BBS2, BCCIP, BMAL1, BMF, BRME1, BTG1, BTNL9, C10orf71, C14orf132, C14orf93, C2, C4A, CACNA1B, CALCOCO1, CALCR, CALR, CASQ2, CBFA2T3, CCDC116, CCDC197, CCDC62, CCDC69, CCDC71L, CCIN, CCL14, CCL16, CCN4, CCNE1, CCNG2, CCT6A, CD164, CD1A, CD38, CD63, CDC25A, CDC34, CDCP1, CDHR3, CDKL2, CEACAM6, CENATAC, CERS6, CES1, CES2, CFAP100, CFAP54, CFI, CHAC1, CHORDC1, CHRDL2, CIART, CILP2, CIRBP, CITED1, CLN6, CNR1, COL11A1, COL11A2, COL12A1, COL13A1, COL22A1, COLEC10, COMP, CPT1A, CPXM2, CRBN, CREB3L1, CREBRF, CRELD2, CTXN3, CX3CR1, CXCL16, CYP1A1, CYP2J2, CYP4B1, CYP4V2, CYSLTR2, DAPK3, DCXR, DDI2, DDIT4L, DDX60, DERA, DHRS13, DNAJA4, DNAJB5, DPH3, DPH6, DPP6, DPP9, DPYS, DRD1, DTL, DTX4, DUOX1, DYNLL1, EAPP, EBPL, EEF2, EFCAB7, EGR1, EGR2, EHHADH, EI24, ELOVL6, EPHB2, ERCC3, ERFE, ETV4, EXOC3L2, EXTL1, F2RL1, FABP4, FAH, FAM13C, FAM180A, FAM181B, FAM184B, FANCI, FANCL, FBLN7, FBN2, FBXL4, FBXO32, FMO1, FMO2, FMOD, FN3K, FNDC10, FOS, FOSB, FOXS1, FRAT1, GABARAPL1, GALK2, GALNT15, GALNT17, GALT, GAS2L1, GBP2, GCA, GDF11, GEM, GHDC, GIMAP7, GJC1, GLMP, GNL2, GOLGA7B, GPD2, GPX1, GPX2, GRAMD1C, GTF2IRD1, H1-0, H1-10, H1-3, H4C1, HABP4, HACD1, HAS1, HAS2, HASPIN, HDC, HERC3, HID1, HLA-A, HLA-B, HMGB2, HS3ST2, HSPA1B, HSPA8, HSPBAP1, IFI16, IFI44, IFI44L, IFI6, IFIT1, IGFBP5, IGSF1, IKZF4, IL4R, IRF4, IRF7, IRS2, IRX5, ISG15, JAK1, JMJD6, JUNB, KASH5, KAZN, KBTBD13, KCNJ12, KCNK12, KCNQ3, KCTD16, KDELR3, KERA, KIAA1217, KIAA1549, KIAA2012, KIF18B, KLHL38, LDLR, LEP, LIN9, LIPE, LMNB2, LNX1, LPIN3, LRIG2, LRRC2, LRRN1, LSMEM1, LSS, LY75, LYNX1, LYSET, MAF, MAGED4, MAGEF1, MAMSTR, MAN2C1, MAPK8IP2, MAST4, MATN4, MED12L, MEIS1, MEST, METTL14, METTL18, MGST1, MISP3, MMP15, MOSPD1, MRAS, MROH6, MTUS2, MUC13, MX2, MYC, MYCN, MYCT1, MYH3, MYLK4, MYO3B, MYOD1, MYOG, MYRIP, NAIP, NANOS1, NBL1, NCAPD3, NDUFA5, NGRN, NOSTRIN, NOXO1, NPTX1, NPTX2, NR2F6, NR4A2, NT5C3A, NT5DC1, NTN3, OAS1, OAS2, OAS3, OPCML, OSGIN1, P3H4, P4HA1, P4HA2, P4HA3, PALLD, PATZ1, PAX8, PBLD, PCDH12, PCDH8, PCED1A, PCK1, PCMTD2, PCNT, PDE4D, PER2, PER3, PFKFB2, PFKFB3, PGAP1, PGGHG, PGPEP1L, PHETA1, PHF24, PHF7, PI15, PIK3IP1, PITX1, PKDCC, PKHD1, PKP1, PLA2G15, PLAAT3, PLEKHA6, PLGRKT, PLIN2, PLK1, PLXNA1, PLXND1, PM20D2, PMF1, POLM, POPDC2, PPARA, PPDPFL, PRKCQ, PRODH, PRSS35, PTHLH, PTPN4, PTPRT, RAB15, RAB31, RAET1G, RAI14, RAPGEFL1, RASA4, RASGEF1A, RASGEF1B, RBM3, RDH11, RELT, RET, RFTN2, RGS1, RIDA, RIGI, RNF166, ROCK2, RORC, RPL10, RPL10A, RPL12, RPN1, RSAD2, RSPO3, RTN2, SAMD1, SAMD11, SCD, SCN4B, SCPEP1, SDHAF1, SDK2, SEC14L4, SELENOH, SERPINE1, SERPINH1, SESN1, SETD7, SETD9, SFR1, SGK1, SH2B2, SH2D4A, SHROOM3, SIM2, SIRPA, SLC13A4, SLC19A3, SLC25A15, SLC25A33, SLC25A41, SLC2A10, SLC2A5, SLC38A3, SLC39A8, SLC45A3, SLC46A2, SLC4A4, SLC6A6, SLC7A10, SLC7A3, SLCO2A1, SMAD7, SMCO1, SMIM8, SNAP91, SNX29, SP110, SP140L, SP2, SPARC, SPATS1, SPECC1, SPICE1, SPON1, SPP1, SPTLC3, SPTSSA, SQLE, SREBF2, ST3GAL6, ST8SIA4, STAT5A, STC1, STEAP4, STK11IP, STRIP2, STX10, SULT1C4, SUV39H2, SYNJ2, TAC1, TAF7L, TAFA3, TAOK3, TBC1D17, TBCEL, TCAF1, TCEAL1, TCP11L2, TDP2, TENM4, TES, TEX2, TEX9, TFCP2L1, TGM3, THEM6, THNSL1, THUMPD1, TLCD2, TLE2, TMEM116, TMEM132E, TMEM26, TMEM45A, TMEM51, TMEM52, TMEM86A, TNFRSF19, TNMD, TPPP2, TPRA1, TPT1, TRAPPC6A, TRIM5, TRMT1, TRPM4, TSLIG1, TSNARE1, TTC12, TTC33, TTC39B, TTC7A, TUBA1B, TXLNB, TXNDC16, TXNIP, TXNRD3, UAP1, UBE2D1, UBXN11, UCP2, ULBP1, UNC5A, UNC80, UPF3A, USP16, VAMP3, VCAM1, VMO1, VNN1, VPS33B, VRK2, VWA3B, WWP1, XAF1, XDH, ZBTB22, ZC3H12A, ZC3H6, ZNF329, ZNF385B, ZNF385C, ZNF426, ZNF444, ZNF543, ZNF568, ZNF677, ZNF771, ZNF784, ZNF791, ZNF835, ZSWIM7

Column: Table_2.XLSX-3_5_y_vs_6_y-Unnamed_14
Caption: Total 16 libraries were constructed in this study. As shown in **Supplementary Table 2**  The summary of the RNA-seq data  Click here for additional data file
Genes (229): ABCC9, ABCG1, ABHD6, ADAMTS8, ADAMTSL5, ADH4, AFMID, ANKRD10, ANKRD2, ANKRD6, AP5Z1, APOBR, AQP3, ARHGAP23, ARHGEF40, ARID5B, ARL10, ARMCX6, ASB2, ASB4, ATCAY, ATP1B3, BANP, BEND3, BTBD7, C3AR1, CCM2L, CCT4, CCT6A, CD248, CD5L, CD83, CDH1, CDH6, CDKL2, CDKN1A, CHCHD2, CHST3, CILP, CLDN15, CLDN4, CLMP, CNTN2, COA4, COL2A1, COL6A5, COPS9, CRABP2, CREB5, CXCL10, CXCL9, CXCR6, CYB561D2, CYLD, CYP2J2, DBNDD1, DET1, DNAH2, DOK7, DPH3, DRD1, DUSP19, DZIP1L, EEF1AKMT4-ECE2, ENAH, ENSA, ESRRB, FAM47E, FCN2, FICD, FITM2, FKBP5, FLVCR2, FOXP2, FOXS1, GALNT1, GBP4, GBP7, GCNT2, GDNF, GIMAP1, GIMAP4, GK, GPIHBP1, GPRASP1, GRAMD1C, GRIN2B, GTF2IRD1, H1-6, H2AC25, H2BC3, HAS2, HDHD3, HK2, HLA-A, HM13, HPDL, HSPA6, HSPB7, HUNK, HYAL2, IER3, IFI16, IFRD1, IGSF23, IRF4, JUP, KANK3, KCNB1, KCNN3, KIF18B, KLHL21, KLHL34, LAT, LDLR, LMCD1, LOXL1, MAF, METTL1, METTL21C, MGARP, MGST1, MIEF2, MN1, MRPS35, MSANTD3, MSRB1, MTHFD1L, MYADM, MYOG, NANOS1, NKIRAS2, NMRK2, NOD2, NPC1, NPR3, NPTX1, NTAQ1, ORC2, OSGIN1, P2RX5, PABPC1, PAQR8, PCDH10, PDE12, PDE4B, PDE4D, PGGT1B, PGM2L1, PIGW, PMEPA1, POPDC2, PPDPFL, PPFIA4, PPTC7, PRELID3B, PRKAG2, PSMD5, PTPN3, PVR, PYCR1, QTRT2, RASGRP4, RDH14, RELT, REV3L, RFX2, RIN1, RNF34, ROS1, RPL23, RPL5, RPS6KA6, RRP9, RWDD2A, SAMD13, SELENOH, SEMA3C, SENP6, SESN1, SLC16A5, SLC19A3, SLC22A3, SLC24A2, SLC25A1, SLC25A15, SLC28A1, SLC2A4, SLC2A5, SLC38A12, SLC4A8, SLC67A2, SNU13, SPECC1, SREBF1, SRSF5, ST8SIA2, STON2, SUV39H2, TAC1, TBC1D2, TFRC, THOC6, TIGAR, TIRAP, TLR9, TM2D2, TMBIM6, TMEM120B, TMEM63B, TNFRSF12A, TP53I3, TPPP, TRIM45, TRMT9B, TSPAN9, TSPYL4, TUB, TVP23B, UBD, UBE2QL1, ULBP1, USH2A, VCAM1, WDR3, WDR91, ZNF385B, ZNF48, ZNF774

Column: Table_2.XLSX-4_m_vs_6_y-Unnamed_14
Caption: Total 16 libraries were constructed in this study. As shown in **Supplementary Table 2**  The summary of the RNA-seq data  Click here for additional data file
Genes (1017): A2M, AADAT, ABCA1, ABCB1, ABCC1, ABCC4, ABCC5, ABHD2, ABI3, ABRA, ABTB2, ACACA, ACACB, ACAD11, ACER2, ACOT2, ACOT7, ACTC1, ACVRL1, ADA2, ADAM12, ADAM15, ADAM19, ADAMTS10, ADAMTS12, ADAMTS14, ADAMTS16, ADAMTS17, ADAMTS19, ADAMTS2, ADAMTS7, ADAMTS8, ADAMTS9, ADAMTSL2, ADCY10, ADCY9, ADCYAP1R1, ADGRA2, ADGRF1, ADGRL3, ADHFE1, ADORA2A, AEBP1, AFMID, AHRR, AHSP, AK8, AKAP12, AKAP7, AKR1C3, ALAS1, ALDH3A1, ALPK2, AMD1, AMDHD2, AMHR2, AMPD3, ANGPTL7, ANKRD1, ANKRD10, ANKRD2, ANKRD24, ANO5, ANXA2, APOD, APOL2, APOL3, AQP4, ARG2, ARHGAP20, ARHGAP23, ARHGAP36, ARHGEF37, ARHGEF4, ARHGEF5, ARHGEF9, ARID5B, ARL1, ARL10, ARL11, ARMCX6, ARMH1, ARNT2, ARRDC2, ARRDC3, ARSD, ARSI, ART1, ART5, ASAP3, ASB2, ASB4, ASF1B, ASL, ASPA, ASPHD2, ATF3, ATF4, ATG13, ATG14, ATP1B3, ATP6V0E2, AZIN1, B3GAT3, BAALC, BAG3, BANK1, BBC3, BBS2, BCAS2, BCCIP, BCHE, BDKRB2, BEGAIN, BMF, BMP1, BMP7, BNIP1, BRI3BP, BRSK1, BTNL9, C10orf62, C10orf71, C14orf132, C17orf113, C1QTNF1, C1QTNF3, C2, C3, C3AR1, C4A, C4orf54, C7, CA12, CACNA2D2, CACNG7, CALCOCO1, CALCR, CALR, CAMK1, CAMK2A, CASP14, CASQ2, CAVIN3, CBFA2T3, CBR4, CBX1, CBX3, CCDC142, CCDC146, CCDC197, CCDC40, CCDC68, CCDC80, CCL14, CCL2, CCL26, CCM2L, CCN4, CCN5, CCNB3, CCND1, CCNG2, CCR3, CCR5, CCT5, CCT6A, CD163, CD2, CD248, CD320, CD5L, CD63, CD9, CD96, CDC25A, CDC34, CDC42, CDC42EP2, CDCP1, CDH6, CDK2AP1, CDK6, CDKL2, CDO1, CEACAM6, CENATAC, CENPU, CEP85, CEP85L, CERCAM, CERS4, CERS6, CES1, CFAP52, CFAP54, CFI, CGN, CHAC1, CHAC2, CHCHD4, CHD1L, CHRD, CHRDL2, CHST3, CIAPIN1, CILP2, CIRBP, CITED1, CITED4, CLEC18A, CLIC1, CLK1, CLMP, CLN6, CNGA3, CNTN1, CNTN2, COL11A1, COL13A1, COL1A1, COL1A2, COL21A1, COL22A1, COL3A1, COL4A1, COL4A2, COL5A1, COL5A2, COL5A3, COL6A3, COL7A1, COLEC10, COMP, COX7A2, CPZ, CRABP2, CRBN, CREB3L1, CREBRF, CRELD2, CRHR2, CRIP1, CRISPLD1, CRLF1, CRYAB, CSDC2, CTHRC1, CTXN3, CXCL10, CXCL9, CYCS, CYP19A1, CYP1A1, CYP27C1, CYP2J2, CYP2R1, CYP39A1, CYP4B1, CYP4V2, CYP51A1, CYSLTR2, CYTIP, DAB2IP, DAPK3, DCLK1, DCXR, DDI2, DDIT4L, DDX10, DDX60, DECR1, DEGS2, DERA, DET1, DEXI, DIS3L, DKK1, DKKL1, DMXL2, DNAH2, DNAJA1, DNAJA4, DNAJB5, DOK7, DPH3, DPP9, DPYSL5, DRC7, DRD1, DTL, DUSP19, DZIP1L, E2F4, EBPL, ECM1, EDA2R, EEF1AKMT4-ECE2, EEF1B2, EFCAB7, EFS, EHHADH, EIF1AD, ELN, ELOVL6, EMB, EMID1, EMILIN3, EMP1, ENAH, EPB41L1, EPHA7, EPHB2, EPHB4, EPHX1, ESR2, ESRRA, ETNPPL, EVI2B, EXOC3L1, EXOC3L2, EXTL1, FABP4, FADS3, FAH, FAIM, FAM13C, FAM174B, FAM181B, FAM184B, FAM221A, FANCI, FASN, FBLIM1, FBLN7, FBN2, FBN3, FBXL20, FBXL3, FBXL4, FBXO30, FBXO32, FBXO4, FBXO40, FGFR3, FKBP10, FLVCR1, FLYWCH2, FMO1, FMO2, FMO3, FMOD, FNDC1, FNDC10, FNIP2, FOS, FOXP1, FOXP2, FOXS1, FRAS1, FREM1, FREM2, FSAF1, FSTL1, FSTL4, FYCO1, FZD4, GABARAPL1, GADD45G, GALK2, GALNT15, GALNT16, GALNT17, GANC, GAPDH, GAS2L1, GBP1, GBP2, GBP3, GBP5, GBP7, GBX1, GCGR, GDF11, GDPGP1, GHDC, GIMAP7, GIMAP8, GJA4, GJC1, GK, GLDN, GLIS2, GLMP, GMNC, GMPPB, GNAS, GNB1L, GOLGA7B, GPD2, GPR19, GPRASP1, GPX1, GPX2, GRAMD1C, GREB1, GRIN2B, GSTA2, GSTM1, GTF2IRD1, GUCY2C, GZMA, H1-10, H1-3, H1-6, H4C1, HABP4, HACD1, HAS2, HASPIN, HBEGF, HDAC4, HDAC6, HDC, HEATR4, HEG1, HEPACAM2, HERC3, HEYL, HGF, HLA-A, HLA-B, HLA-DQA2, HLF, HMGB2, HMGCR, HMGN2, HMOX1, HOOK2, HPCAL1, HPDL, HSD11B2, HSD3B7, HSF2, HSPA1B, HSPA4, HSPA8, HSPB1, HSPB7, HSPB8, HSPBAP1, HUNK, HYAL2, HYOU1, ICAM5, IDO1, IER3, IFI16, IFI44L, IFI6, IFRD1, IGDCC4, IGF1R, IGFBP5, IGFBP6, IGLL5, IGSF1, IGSF10, IGSF9B, IL34, IL7R, IMP3, IMPA2, INPP5B, IRF2, IRF4, IRS2, ITGA10, ITGA7, ITGBL1, JADE1, JCHAIN, JMJD7, JUP, KBTBD13, KCNB1, KCNC4, KCNJ12, KCNJ14, KCNJ5, KCNK12, KCNQ3, KCNQ4, KCP, KCTD16, KDELR3, KDM2B, KERA, KIAA0408, KIAA1217, KIAA1549, KIF18B, KIF3C, KLF5, KLF7, KLHL21, KLHL24, KLHL3, KLHL33, KLHL38, LAMA4, LAMA5, LAMC3, LARP1B, LCLAT1, LCMT2, LDLR, LEAP2, LEP, LIN9, LIPE, LMCD1, LMNB2, LMOD3, LOXL1, LOXL2, LOXL4, LRP11, LRRC2, LRRC31, LRRC70, LRRN1, LRRN2, LSAMP, LSS, LY75, MAF, MAGED4, MAPK10, MAPK8IP2, MATN4, MCRIP2, MCUB, MDFI, MDGA1, ME3, MED12L, MED4, MEIS1, MEST, METRNL, METTL18, METTL21C, MFSD12, MFSD2A, MGARP, MGST1, MICAL2, MICALL1, MISP3, MLEC, MMP15, MMP17, MMP19, MON1A, MON1B, MOSPD1, MOSPD3, MPRIP, MPV17L2, MRAS, MRI1, MRPS31, MRPS35, MSMO1, MTA1, MTCL1, MTFMT, MTFP1, MTHFD1L, MTURN, MTUS2, MXRA5, MYCBP2, MYH3, MYMK, MYO19, MYO3B, MYOC, MYOD1, MYOG, MYORG, MYOZ1, MYPOP, N4BP2, N4BP2L1, NAA15, NAA50, NABP1, NAIP, NANOS1, NAP1L1, NBL1, NCF2, NDUFA5, NEXN, NGRN, NHERF2, NID2, NIM1K, NLGN2, NMRK2, NOA1, NOD2, NOS3, NOSTRIN, NPR3, NPTX1, NPTX2, NR0B2, NR2F6, NR4A2, NSD2, NT5C3A, NT5C3B, NT5DC1, NTN3, NTRK2, NUDT3, NUDT6, ODC1, OLFM1, OPCML, ORC2, OSGEPL1, OSR1, OSR2, OTOA, P3H4, P4HA2, PABPC1, PAK4, PALD1, PAQR8, PATZ1, PAX8, PCCB, PCDH12, PCDH8, PCED1A, PCK1, PCMTD2, PCOLCE, PCSK1N, PDCD1LG2, PDE12, PDE4D, PDLIM4, PDSS1, PDXK, PEX2, PFKFB3, PGGT1B, PGM2L1, PGPEP1, PGPEP1L, PHACTR2, PHETA1, PHEX, PHF7, PHGDH, PHLDB2, PI15, PI16, PIGA, PIGK, PIGW, PIK3IP1, PIK3R3, PKD1, PKDCC, PKN3, PKP1, PLA2G15, PLA2G7, PLAAT3, PLAUR, PLCXD3, PLEKHA6, PLEKHG3, PLEKHM3, PLIN2, PLK1, PLOD1, PLPPR2, PLXDC1, PLXDC2, PLXNA2, PLXND1, PM20D2, PMF1, PMP22, PNRC1, PODXL, POMGNT2, PON3, POPDC2, POSTN, PPDPFL, PPOX, PPP1R14A, PPP1R14B, PPTC7, PRDM15, PRKCQ, PRODH, PRRG4, PRSS33, PRSS35, PRUNE2, PSAT1, PTDSS1, PTGFRN, PTPA, PTPRF, PTPRO, PVR, PXMP2, PYCR1, PYROXD2, QPCT, QPRT, QTRT2, RAB15, RAB3C, RANBP1, RAPGEFL1, RASGEF1A, RASGEF1B, RASGRP3, RASL11B, RBM3, REEP4, RELT, RET, REXO4, RFTN2, RFX3, RGS2, RHBDF1, RHBDF2, RIDA, RIMBP2, RIMKLA, RIN1, RIPK3, RND1, RNF112, RNF166, ROCK2, RORC, RPL10A, RPL23, RPL34, RPL36, RPL37A, RPL6, RPL7L1, RPS3, RTL5, RTN1, RUNDC3B, SAE1, SAMD1, SARDH, SCD, SCN3B, SCN4B, SCPEP1, SCRG1, SCRN2, SDC1, SDK2, SEC14L4, SEC14L5, SEC24D, SECTM1, SELENOP, SEMA3B, SEMA6C, SENP6, SERPINF1, SERPING1, SERPINH1, SESN1, SETD7, SETMAR, SFI1, SFR1, SH2B2, SH2D4A, SHISAL1, SIM2, SIRT6, SKAP1, SLC16A5, SLC16A6, SLC17A9, SLC19A3, SLC1A3, SLC24A2, SLC25A1, SLC25A10, SLC25A15, SLC25A19, SLC25A22, SLC25A33, SLC25A41, SLC26A6, SLC2A10, SLC2A12, SLC2A5, SLC35B4, SLC35F2, SLC38A3, SLC38A4, SLC39A14, SLC43A1, SLC43A2, SLC44A2, SLC46A2, SLC4A3, SLC4A4, SLC6A6, SLC7A1, SLC7A10, SLC7A2, SLC7A3, SLC7A5, SLCO1A2, SLCO2A1, SLITRK5, SLX4, SMAD6, SNAP91, SNAPC2, SNCG, SNPH, SNX24, SOD3, SORCS2, SOX13, SOX18, SP110, SPARC, SPATA20, SPATS1, SPECC1, SPON1, SPP1, SPRY4, SPSB4, SPTLC3, SPTSSA, SQLE, SRCIN1, SREBF2, SSC5D, SSH2, SSUH2, ST3GAL4, ST3GAL6, ST6GALNAC6, ST8SIA2, ST8SIA4, ST8SIA5, STAC3, STC1, STEAP4, STIP1, STK32A, STK40, STXBP5L, STYK1, SULT1C4, SUV39H2, SV2A, SYPL2, SYT12, TAC1, TAF7L, TAOK3, TBC1D17, TBX3, TCAF1, TCEAL1, TCP11L1, TCP11L2, TDRKH, TECRL, TENM4, TEX9, TFAP4, TFCP2L1, TFDP2, TFRC, TGM3, TH, THBD, TIGD1, TINAGL1, TIPARP, TLCD2, TLE2, TLE4, TLR1, TLR6, TM4SF18, TMBIM6, TMC8, TMEM106A, TMEM116, TMEM119, TMEM120B, TMEM176B, TMEM233, TMEM35A, TMEM45A, TMEM54, TMEM63B, TMEM86A, TMEM88, TMT1A, TNC, TNFAIP1, TNFAIP2, TNFRSF12A, TNFRSF19, TNFSF10, TNFSF13B, TNFSF18, TNMD, TNNI3, TOMM20, TP53INP1, TPBG, TPCN2, TPPP, TPRA1, TRIM45, TRIP6, TRMT9B, TRPM4, TRPM6, TSNARE1, TSPAN9, TTC12, TTC7A, TTYH2, TUB, TUBA1B, TUFT1, TXLNB, TXNDC16, TXNIP, TXNRD3, UAP1, UBD, UBE2D1, UBE2L6, UBTD1, UCP3, ULBP1, UNC119B, UNC5A, UNC5B, UNC5C, UNC5D, UNC93A, UNK, USH2A, USP2, VAT1L, VAV2, VEGFA, VMO1, VNN1, VSIG4, VSTM2L, VWA3B, WBP11, WDR1, WDR3, WDR91, XYLB, YBX1, YJEFN3, YPEL3, ZBED8, ZBTB1, ZC3H6, ZFAND5, ZNF146, ZNF185, ZNF385B, ZNF385C, ZNF395, ZNF462, ZNF469, ZNF543, ZNF621, ZNF750, ZNF771, ZNF805, ZNF835, ZNF836, ZSWIM7
